Paper: PMC4326531
Gene lists read by software from the paper's tables and supplementary files (Rummagene). Names were converted to human gene symbols, whatever the organism studied; row order is not kept.

Column: 12864_2015_1218_MOESM1_ESM.xlsx-Feuil1-Associated_Gene_Name
Genes (426): PSMD10, HDAC4, PRG4, NONO, SP100, PACS1, IFNG, NTN1, TMPRSS11D, CEACAM16, CDKN2A, AHSP, ADIPOR1, FYB1, EPHA2, CLDN9, MNDA, MCAM, MAP2K7, IL21R, BARX2, PAK6, CCL20, SUMO1, ITGA7, SPIB, CSF2RB, ADD1, CDH8, CLDN19, EMILIN1, LY9, ACKR2, SERPING1, BYSL, PIAS3, IFNK, DEFB1, ANGPT4, FKBP6, CD37, SUSD2, SMARCA4, XBP1, CD247, FKBP3, POLR1G, FKBP1C, ACKR1, GPR183, SP3, ISG15, NEXN, RPL3, NLGN3, L3MBTL1, CCL2, CLDN14, GYPA, SLAMF1, TNFRSF25, MOG, CRISP1, CCN5, NLRC5, CD19, LGALS3BP, PFDN1, TFEB, LRRN1, NFIX, MUSK, TYK2, IL3RA, FLRT1, CCR4, IRF3, PI3, ANK1, PARVG, FASLG, RND1, LY6D, BTBD9, TROAP, FCER2, TLR1, LRFN3, EFS, C4BPA, LAMA5, GCNT3, MIA, TICAM2, AGER, H2BC1, BATF, FCGBP, ARPC1B, WNT1, ZFP36L1, DEFB123, GATA6, PKP1, MAG, UBE2L6, IL9, HRH2, ASB2, MUCL3, CTLA4, IGFALS, DNMT1, DBNL, LAMP1, CELSR1, CLDN3, COL18A1, ACR, CCL4, SORBS3, MUC5AC, GATA1, IFNB1, NRXN3, XRCC4, PPIL2, PRELID1, HSF2, TNK1, KCNIP3, KLK5, YWHAE, ID2, TRIM32, PCBP2, RHOH, TNFRSF13B, POLM, COL6A1, ZYX, MAP2K3, MFAP3L, ICAM3, ERCC1, FZD8, ISLR, IRGM, DSPP, CXCL12, CUL4B, VAV1, MT2A, COLEC12, IGSF21, UNC13D, PLP2, PSMA2, PIM2, UBD, IL2RG, DLK1, CAMK4, JMJD6, CD5L, LTF, CHRNA4, PSMC1, CCR6, STAB1, FZD5, SAA4, C1QTNF3, NPHS1, CEBPB, TBX1, AP3D1, SFRP1, IRAK1, SPI1, NCKIPSD, MUC15, GAPT, MSN, ATF4, ANOS1, EDN3, UBE2N, SERPINA3, GCH1, TOLLIP, HOXD3, CCL17, PSMD6, HOXB7, POU2F2, KL, ACVRL1, CSF1, GFUS, TUBB, CD4, AKAP17A, CEBPE, CBFA2T3, FOXE1, MRFAP1, SOX4, OAS2, RPS6KA3, LTK, CD55, LY86, BCL11B, UBA52, DHX9, OAS3, IZUMO1, ABCG1, SIT1, ISG20, RABGAP1L, CXCL11, AMIGO3, CD276, TNNC2, MALT1, CCL14, NFKB1, ROR1, LZIC, TNFSF4, RASSF5, NLRP6, BCL11A, ALOX12, PIK3R5, CELSR3, HSD17B8, CST7, GP9, NRG2, BSG, VARS1, STAT5A, BMI1, FAM3B, SLC16A3, CHID1, NFASC, GPSM3, IFIT2, SFTPD, CLDN2, C3, RING1, PSEN2, NDRG4, SP2, TPD52, DNASE2, C1QBP, C8A, ITGA9, TRADD, PELI1, C5AR1, CCR7, SH2D1B, FTH1, GYPC, RAPGEF3, CCL25, SCARA5, NLRC4, RELB, NINJ1, SEC61B, PRKD1, IL37, PKD1, C8B, SH2B2, TNFRSF12A, F2R, TWF2, CYSLTR2, FOS, IFIT5, NCF1, CMTM3, DHRS2, CCND1, UCK2, NTRK3, NCK2, THEMIS2, NFE2L1, PCGF2, IL17RC, GTPBP1, CEBPD, EPB41L3, PRDX1, ARTN, NAB2, NLRX1, IFNAR2, P2RX1, CCRL2, PTGIR, RYR1, CORT, IL34, NFYC, B4GALT1, TGFB2, CST8, IL22RA2, AZGP1, CDC42, SOCS3, PRKD2, FLI1, TYROBP, GRB7, CNR2, PSORS1C2, ENPP1, AIF1, HRH3, CXCL16, RFX4, BCAN, TESC, HAMP, PRTG, LAT, CCR3, KLRK1, BEX3, IL1B, SNCA, GP6, HELLS, FCER1A, ADORA3, RAP1GAP, ACP1, AAMP, NME1, ELF4, IKBKE, CD81, SPN, RPS14, PSTPIP1, NCR3, INPP5D, LDB1, CSK, EFNB1, FZD9, PRKCB, SYVN1, RORC, SCARF1, DUSP18, PCDH20, OSCAR, MEN1, ATG12, FGFRL1, TNFSF18, NRAS, LGALS1, ERCC2, NTNG1, TLR5, CEBPA, PDCD6, HMGB2, GJB6, SOCS1, CELSR2, MAEA, FZD7, CHI3L1, CDK5, OASL, GPR65, P2RY12, MAFB, DOK2, ADSS1, TAB1, MLLT6, CHGB, APOC3, HLA-DOA, LY6G5B, NINJ2, RAG1, PRC1, CTNNAL1, IFI44L, CAMK2B, GAST, CPLX2, F5, FCAMR, BCL3, SDC1, NOTCH3, SLAMF6, NFAM1, CD163L1, HTR6, PSMC4, SNX22, APLN, PICALM, ARIH2, EGFL8, FCGRT, CHGA

Column: 12864_2015_1218_MOESM4_ESM.xlsx-5__LPSvsCpour24H_diff_genes-ID
Genes (321): CDK16, CCKBR, SLC30A9, ADO, ATP6V0D2, ST3GAL6, TGFBR1, CYBB, DEFB1, RNASE6, ITGAV, P2RY14, S100A9, S100A8, KCNK13, MARCHF1, INSIG1, RND3, PDE4B, ASPA, SLC7A5, PCMTD1, CBS, STAB1, ZNF189, SORD, ABCA1, IL12RB2, ZNF219, PLIN2, MPO, SLC12A3, CDKN2A, PHF21B, AP1S2, S100A13, CEBPE, CGRRF1, LGALS4, SOAT1, CPPED1, LGALS3, ANGEL2, MOCS1, EPHA1, XPO6, S100A12, SIK2, IL23R, OLFML2B, AGRP, KIDINS220, MFSD2A, SLC39A8, MCFD2, RDH10, CHD9, CREG1, EGR2, PLPP1, NDP, ALCAM, TMEM106B, DGAT2, CYP4B1, CHMP2A, RNF128, SLC44A4, CD53, ZC3H12A, IGSF8, FAM78B, CTBS, IL1B, LRRC10, PALLD, PSEN2, TNIP3, GCH1, GOSR2, MGP, MXI1, SFXN3, ATG12, AIF1, MLANA, MEIS3, TRAF3IP2, IL10, FAM149A, CACNA2D1, SAA1, IRAK3, TSC22D1, CAT, ACYP1, TTLL13, ANKS6, LCN2, CCDC110, GBA1, SPINT1, DIRAS2, MGST1, MARCHF3, SOCS3, STEAP2, CAMP, PI3, PDCD11, VAMP3, AOX1, STEAP3, MYC, PRKCH, HBEGF, UBASH3B, SLC35F5, MPP1, TNIP1, CTSE, C2CD2L, GALM, GAS7, NUAK1, MT2A, RAB31, BPI, NEBL, ANXA3, STEAP1, DDR1, IL1RAP, LIPA, CCDC117, FMN1, CCL4, TPM2, USP20, SLC8A3, CHSY1, HACD1, PFKP, GUSB, FBXL3, ATP8B1, MAST1, IRF5, RAB27A, SERTAD2, FLT1, NEURL1, SDCCAG8, PPP2R1B, MEFV, LHFPL6, NCK1, CHPT1, BORCS5, CARF, CASP3, GLRX, CC2D2A, REEP3, IL37, CDH1, RMI2, RUNX1, BMAL2, NLRP3, SIGLEC1, CLEC7A, ATP1A1, NPR3, SERPINB2, CHRNE, PRRG4, CDKN3, EPN2, HPS3, RBM47, GPR107, PTK2, FUT8, LPCAT2, KLHL24, PRPF38B, DUSP22, SGPL1, ORM1, ANXA4, IL6, STOM, AFG2B, RCOR3, MMP3, IFRD1, TNFRSF1B, NIN, CCL27, CD84, GPR155, BCL2L14, PKP2, DHRS4, CKAP4, KCTD6, VEGFC, KIF21B, PM20D2, BCL3, LAD1, ACP5, ENDOD1, PHACTR2, RIN2, GRAMD1B, C3AR1, RBMS1, CEBPA, MAP2K1, LIMK2, PAQR5, IL36G, PTGS2, LBH, TRIM13, SLC36A1, UGT1A7, LAT, TNFRSF11B, FXYD6, PPARGC1B, CLDN1, CHP2, STXBP6, RDH14, VAT1, DESI1, HIF1AN, SERPINB13, THBS1, F3, PAN2, LMNA, PPARD, RAB5C, PPP1R13B, CREB5, CYRIA, EED, TRIM47, TMEM170A, CD300LF, TNF, LCLAT1, SGK1, RUSC2, MTUS1, SORBS3, FNDC3A, TMEM181, PRDX1, MOXD1, DHDH, ASAH1, CYP2E1, ISCA2, GMPR, ST3GAL4, RRM2, SIRPB2, GPX8, PDPN, PLK2, TIPE3, LPL, GATA3, ESM1, SLC30A1, IL1A, OSTM1, IGSF3, PSMD11, DUSP6, TRMT10B, SNX1, PTGIR, PIK3CA, ULK2, BDKRB2, TWSG1, SMURF1, SEC61A1, SLC44A1, HNMT, CLIC2, LTA4H, TXNDC12, FGF10, NADK2, FBN1, CSF3, MS4A4A, ARF4, ACTA2, GJB2, FCGR1A, NNT, PSMA6, TNFRSF19, RNF122, MPEG1, TNFRSF12A, SLAMF7, VSIG4, AKAP11, GSR, MPZL1, SLAMF1, HMCES

Column: 12864_2015_Article_1218.nxml--Unnamed_0
Caption: CSF2, IL2, IL4, IL10, IL13, IL17A, IL31, IL9, IFNG, CCL1, CCL2, and CCL20 (Table **5**)  Transcription profiles of cytokines and transcription factors in PMBCs stimulated by PMA-Ionomycin at T4 and T24CCL42CCL22CCL27IL34TNF2IL12AIL62ILF3TNFRSF25TNFRSF13BTNFRSF8ILDR1CCL14IL1RAPL2IL27RAIL18BPIL22RA2CCL21IL1RNTNFRSF11BTNFRSF1BIL7RTNFAIP3IL13RA1TNFAIP8L3IL2RGIL1RAPTNFSF13IL1B2CXCR4IL1R2STAT4STAT1GATAD2BGATA2THBS1
Genes (36): IL36G, IL17A, TNFRSF9, GATA1, CSF2, CCL2, IL10, IL4, TNFRSF12A, STAT5A, TNFSF8, ILF2, CCL1, STAT5B, IL16, IL31, TBX21, TNFSF14, TNFRSF17, CCL20, IL33R, TNFSF11, IL15, IL6R, CD69, IL17RA, IL6ST, IL3RA, TNFRSF1A, IFNG, IL37, TIPE2, IL2, IL10RA, IL9, IL13

Column: 12864_2015_Article_1218.nxml--Unnamed_3
Genes (19): IL33, IL21, IL17RE, IFNGR1, CXCL9, IL18R1, IL22, ACKR3, TNFRSF21, IFNAR2, IL12RB2, IL18, IFNGR2, TNFSF10, ILDR2, CXCL10, IL17F, IL18RAP, IFNAR1

Column: 12864_2015_Article_1218.nxml--Unnamed_5
Genes (36): CCL22, IL1RAP, CCL21, STAT1, CCL4, IL6, STAT4, THBS1, IL1RAPL2, IL1R2, TNFRSF8, CCL14, IL34, IL27RA, GATAD2B, TNFSF13, TNFRSF25, TNFRSF11B, IL7R, IL2RG, ILDR1, IL1RN, CXCR4, CCL27, IL22RA2, GATA2, TNFRSF1B, ILF3, TNFRSF13B, TNFAIP3, IL12A, IL1B, IL18BP, TIPE3, IL13RA1, TNF

Column: 12864_2015_1218_MOESM8_ESM.docx-0-Gene_Name; 12864_2015_1218_MOESM9_ESM.docx-0-Gene_name_Symbol
Genes (10): IL2, IL1B, B2M, CD14, CCL4, IFNG, IL6, IL10, TNF, GAPDH

Column: 12864_2015_1218_MOESM7_ESM.docx-0-ID
Genes (25): PSMB5, HLA-DMA, HSPA13, IFT25, HLA-DOA, PSMB4, HSP90AB1, HSPH1, HSPBAP1, PSMB2, PSMB3, HSPA8, TAP1, HSPD1, HSPA4, CANX, PSMB1, ID1, HSPA9, HLA-DPA1, HSP90AA1, HLA-DPB1, PSMB9, PSMB7, HSP90B1

Column: 12864_2015_1218_MOESM3_ESM.xlsx-5__LPSvsCpour4H_diff_genes-ID
Genes (263): STX4, PINK1, LMAN2, SLC37A2, ZFYVE19, GPAT4, ALDOA, ZBTB48, MXD4, HK3, SLC12A4, UBE2D4, HENMT1, ARPC1A, INPP5K, NAAA, MPP1, ANXA2, NFYC, ZFP2, MVP, PDLIM2, SCAND1, JAGN1, NELFCD, G6PD, PPP2R5B, CNDP2, ANKMY2, PRAM1, ITGAX, ATOSB, YIPF3, ARPC1B, LMF2, TMCO6, SMARCD2, GDE1, CMTM6, S100A4, ITGB2, CSF1R, TM2D3, COTL1, RETN, CTSE, TACC1, FHOD1, SVBP, PDLIM7, RNF181, ERBB3, COMT, RIC8A, EVI2A, HPCAL1, CORO7, LMNA, DHPS, PRPF6, TMSB10, ATP6V1B2, CYTH2, LSM2, MITF, TMEM165, HEXA, GMPPB, FXYD5, ATP6V0C, SYT10, CATSPER1, RAB22A, VAMP8, ELOVL1, OR6K3, RBM42, RAB5C, ENO3, PHF23, COA3, GPATCH3, EHBP1L1, OAZ1, WDR45B, IFNGR2, GYS1, CLEC4D, HPS1, NR1H2, ZYX, MAML1, DHRS3, MYO1F, DHRS11, SERPINB1, LRRFIP2, PIGT, GAPDH, TLN1, GTF3C4, CHI3L1, TOM1, PHKG2, KLHL36, METRNL, MLST8, ISCU, EEPD1, COX14, MED29, UBE2D2, TGFB1, CA5B, FUCA1, DPP3, CAB39, VPS51, IQGAP1, CLUH, COMMD5, NOS2, KCTD5, BAG3, VAPB, TMEM143, CFAP298, AAMP, NUBP1, LAMP1, GSTP1, ACAA1, MAP3K3, DYNC1LI1, PKHD1L1, OSBPL2, MAP3K14, PEPD, BAX, IL17RA, TMBIM1, TSTD1, ACAA2, CASP9, RNF34, MADD, MYL12B, CAPG, POFUT2, MARK2, E4F1, CTSZ, SNX17, PLCB2, IPO4, STXBP2, TRAPPC3, PYCARD, NAXD, JMJD6, TAX1BP3, TRADD, TBC1D20, LRP10, CCS, C5AR1, AP1B1, KDM1A, PRR13, PSMC3, VCP, GGA2, ZNF592, TTLL6, UCK1, ACTR1A, SDCCAG8, PGD, ZFAND2B, EVA1B, GABARAP, NAGA, IRF5, TMEM219, TCF25, MBTPS1, DAGLB, SPTBN4, PLBD2, KCNN4, CXCL11, IL12A, SMPD1, FMNL1, LMTK2, DDX59, SEZ6, PSMD8, AACS, ACADVL, CCNQ, GPI, ABCF1, AVPI1, LGMN, RAB10, TGOLN2, ELOA, RUFY1, NCKAP1L, PSAP, DEDD2, CIAPIN1, PLEKHM1, EIF2B2, VGLL4, EXT2, ACADS, TWF2, TYROBP, ULK1, AAR2, FUBP3, SAMHD1, LAPTM5, FAH, GGA3, PTPN18, APBB3, CLK3, MYD88, SH3BGRL3, SERTAD3, SPI1, GNB1, PSME3IP1, VAV1, HM13, CD14, RIN3, ACP5, TKT, SMARCA4, PSMC5, FTL, DYRK1B, RPP25L, BSDC1, STIP1, SCPEP1, ATP6V0B, SCAMP2, AXIN1, RPS6KA1, LAMTOR1, PSTPIP1, NAA38, ARSA, CDPF1, GRINA, XRCC6, UBE2K, ATP6V0D1
